Paper: PMC11397131
Source: Rummagene, which extracts columns of genes from supplementary tables. Genes are given as human symbols even where the study used another organism, and not in the table's order.

Column: peerj-12-17963-s001.xlsx-MRGs-CYC1
Genes (1132): AADAT AARS2 AASS ABAT ABCA9 ABCB10 ABCB6 ABCB7 ABCB8 ABCD1 ABCD2 ABCD3 ABHD10 ABHD11 ACAA1 ACAA2 ACACA ACACB ACAD10 ACAD11 ACAD8 ACAD9 ACADL ACADM ACADS ACADSB ACADVL ACAT1 ACCS ACLY ACO2 ACOD1 ACOT11 ACOT13 ACOT2 ACOT7 ACOT9 ACP6 ACSF2 ACSF3 ACSL1 ACSL6 ACSM1 ACSM2A ACSM2B ACSM3 ACSM4 ACSM5 ACSS1 ACSS3 ADCK1 ADCK2 ADCK5 ADCY10 ADHFE1 AFG1L AFG3L2 AGK AGMAT AGPAT4 AGPAT5 AGXT AGXT2 AHCYL1 AIFM1 AIFM2 AIFM3 AK2 AK3 AK4 AKAP1 AKAP10 AKR1B10 AKR7A2 ALAS1 ALAS2 ALDH18A1 ALDH1B1 ALDH1L1 ALDH1L2 ALDH2 ALDH3A2 ALDH4A1 ALDH5A1 ALDH6A1 ALDH7A1 ALDH9A1 ALKBH1 ALKBH7 AMACR AMT ANGEL2 ANTKMT APEX1 APOO APOOL ARF5 ARG2 ARL2 ARMC10 ARMCX1 ARMCX2 ARMCX3 ARMCX6 ASPNAT ATAD1 ATAD3A ATAD3B ATP23 ATP5F1A ATP5F1B ATP5F1C ATP5F1D ATP5F1E ATP5IF1 ATP5MC1 ATP5MC2 ATP5MC3 ATP5ME ATP5MF ATP5MF-PTCD1 ATP5MG ATP5MJ ATP5MK ATP5PB ATP5PD ATP5PF ATP5PO ATPAF1 ATPAF2 ATPSCKMT AUH AURKAIP1 BAD BAK1 BAX BBC3 BCAT2 BCKDHA BCKDHB BCKDK BCL2 BCL2A1 BCL2L1 BCL2L10 BCL2L11 BCL2L13 BCL2L2 BCO2 BCS1L BDH1 BID BIK BLOC1S1 BNIP3 BNIP3L BOK BOLA1 BOLA3 BPHL C15orf61 C1QBP C2orf69 C5orf63 C6orf136 C8orf82 CA5A CA5B CARS2 CASP3 CASP8 CASP9 CAT CBR3 CBR4 CCDC127 CCDC51 CCDC90B CDK5RAP1 CEP89 CHCHD1 CHCHD10 CHCHD2 CHCHD3 CHCHD4 CHCHD5 CHCHD6 CHCHD7 CHDH CHPT1 CISD1 CISD3 CKMT1A CKMT1B CKMT2 CLPB CLPP CLPX CLYBL CMC1 CMC2 CMC4 CMPK2 COA1 COA3 COA4 COA5 COA6 COA7 COA8 COASY COMT COMTD1 COQ10A COQ10B COQ2 COQ3 COQ4 COQ5 COQ6 COQ7 COQ8A COQ8B COQ9 COX10 COX11 COX14 COX15 COX16 COX17 COX18 COX19 COX20 COX4I1 COX4I2 COX5A COX5B COX6A1 COX6A2 COX6B1 COX6B2 COX6C COX7A1 COX7A2 COX7A2L COX7B COX7B2 COX7C COX8A COX8C COXFA4 COXFA4L3 CPOX CPS1 CPT1A CPT1B CPT1C CPT2 CRAT CRLS1 CROT CRY1 CRYZ CS CSKMT CYB5B CYB5R3 CYCS CYP11A1 CYP11B1 CYP11B2 CYP24A1 CYP27A1 CYP27B1 D2HGDH DAP3 DARS2 DBI DBT DCAKD DCXR DDX28 DECR1 DELE1 DGLUCY DGUOK DHODH DHRS1 DHRS2 DHRS4 DHRS7B DHTKD1 DHX30 DIABLO DLAT DLD DLST DMAC1 DMAC2 DMAC2L DMGDH DMPK DNA2 DNAJA3 DNAJC11 DNAJC15 DNAJC19 DNAJC28 DNAJC30 DNAJC4 DNLZ DNM1L DTYMK DUS2 DUT EARS2 ECH1 ECHDC1 ECHDC2 ECHDC3 ECHS1 ECI1 ECI2 ECSIT EFHD1 EHHADH ELAC2 ENDOG EPHX2 ERAL1 ETFA ETFB ETFBKMT ETFDH ETFRF1 ETHE1 EXD2 EXOG FABP1 FAHD1 FAHD2A FAM162A FAM185A FARS2 FASN FASTK FASTKD1 FASTKD2 FASTKD3 FASTKD4 FASTKD5 FBXL4 FDPS FDX1 FDX2 FDXR FECH FH FHIT FIS1 FKBP10 FKBP8 FLAD1 FMC1 FOXRED1 FPGS FTH1 FTMT FUNDC1 FUNDC2 FXN GADD45GIP1 GARS1 GATB GATC GATD3 GATM GCAT GCDH GCSH GDAP1 GFER GFM1 GFM2 GHITM GLDC GLOD4 GLRX2 GLRX5 GLS GLS2 GLUD1 GLUD2 GLYAT GLYCTK GOLPH3 GOT2 GPAM GPAT2 GPD2 GPT2 GPX1 GPX4 GRHPR GRPEL1 GRPEL2 GRSF1 GSR GSTK1 GSTZ1 GTPBP10 GTPBP3 GTPBP6 GUF1 GUK1 HADH HADHA HADHB HAGH HAO2 HARS2 HCCS HDHD3 HDHD5 HEBP1 HEMK1 HIBADH HIBCH HIGD1A HIGD2A HINT1 HINT2 HINT3 HMGCL HMGCS2 HOGA1 HPDL HSCB HSD17B10 HSD17B4 HSD17B8 HSDL1 HSDL2 HSPA9 HSPD1 HSPE1 HTATIP2 HTD2 HTRA2 IARS2 IBA57 IDE IDH2 IDH3A IDH3B IDH3G IDI1 IFI27 IMMP1L IMMP2L IMMT ISCA1 ISCA2 ISCU ISOC2 IVD KARS1 KGD4 KMO KYAT3 L2HGDH LACTB LACTB2 LAP3 LARS2 LDHAL6B LDHB LDHD LETM1 LETM2 LETMD1 LIAS LIG3 LIPT1 LIPT2 LONP1 LRPPRC LYPLA1 LYPLAL1 LYRM1 LYRM2 LYRM4 LYRM7 LYRM9 MACROD1 MAIP1 MALSU1 MAOA MAOB MARCHF5 MARS2 MAVS MCAT MCCC1 MCCC2 MCCD1 MCEE MCL1 MCRIP2 MCU MCUB MCUR1 MDH2 ME2 ME3 MECR METAP1D METTL15 METTL17 METTL4 METTL5 METTL8 MFF MFN1 MFN2 MGARP MGME1 MGST1 MGST3 MICOS10 MICOS13 MICU1 MICU2 MICU3 MIEF1 MIEF2 MIGA1 MIGA2 MIMS1 MIMS2 MIPEP MISO1 MIX23 MLYCD MMAA MMAB MMADHC MMUT MOCS1 MPC1 MPC1L MPC2 MPST MPV17 MPV17L MPV17L2 MRM1 MRM2 MRM3 MRPL1 MRPL10 MRPL11 MRPL12 MRPL13 MRPL14 MRPL15 MRPL16 MRPL17 MRPL18 MRPL19 MRPL2 MRPL20 MRPL21 MRPL22 MRPL23 MRPL24 MRPL27 MRPL28 MRPL3 MRPL30 MRPL32 MRPL33 MRPL34 MRPL35 MRPL36 MRPL37 MRPL38 MRPL39 MRPL4 MRPL40 MRPL41 MRPL42 MRPL43 MRPL44 MRPL45 MRPL46 MRPL47 MRPL48 MRPL49 MRPL50 MRPL51 MRPL52 MRPL53 MRPL54 MRPL55 MRPL57 MRPL58 MRPL9 MRPS10 MRPS11 MRPS12 MRPS14 MRPS15 MRPS16 MRPS17 MRPS18A MRPS18B MRPS18C MRPS2 MRPS21 MRPS22 MRPS23 MRPS24 MRPS25 MRPS26 MRPS27 MRPS28 MRPS30 MRPS31 MRPS33 MRPS34 MRPS35 MRPS5 MRPS6 MRPS7 MRPS9 MRRF MRS2 MSRA MSRB2 MSRB3 MT-ATP6 MT-ATP8 MT-CO1 MT-CO2 MT-CO3 MT-CYB MT-ND1 MT-ND2 MT-ND3 MT-ND4 MT-ND4L MT-ND5 MT-ND6 MTARC1 MTARC2 MTCH1 MTCH2 MTERF1 MTERF2 MTERF3 MTERF4 MTFMT MTFP1 MTFR1 MTFR1L MTFR2 MTG1 MTG2 MTHFD1L MTHFD2 MTHFD2L MTHFS MTIF2 MTIF3 MTO1 MTPAP MTRES1 MTRF1 MTRF1L MTRFR MTX1 MTX2 MTX3 MUL1 MUTYH MYG1 MYO19 NADK2 NAGS NARS2 NAXD NAXE NBR1 NDUFA1 NDUFA10 NDUFA11 NDUFA12 NDUFA13 NDUFA2 NDUFA3 NDUFA5 NDUFA6 NDUFA7 NDUFA8 NDUFA9 NDUFAB1 NDUFAF1 NDUFAF2 NDUFAF3 NDUFAF4 NDUFAF5 NDUFAF6 NDUFAF7 NDUFAF8 NDUFB1 NDUFB10 NDUFB11 NDUFB2 NDUFB3 NDUFB4 NDUFB5 NDUFB6 NDUFB7 NDUFB8 NDUFB9 NDUFC1 NDUFC2 NDUFS1 NDUFS2 NDUFS3 NDUFS4 NDUFS5 NDUFS6 NDUFS7 NDUFS8 NDUFV1 NDUFV2 NDUFV3 NEU4 NFS1 NFU1 NGRN NIF3L1 NIPSNAP1 NIPSNAP2 NIPSNAP3A NIPSNAP3B NIT1 NIT2 NLN NLRX1 NME3 NME4 NME6 NMNAT3 NNT NOA1 NOCT NRDC NSUN2 NSUN3 NSUN4 NT5DC2 NT5DC3 NT5M NTHL1 NUBPL NUDT13 NUDT19 NUDT2 NUDT5 NUDT6 NUDT8 NUDT9 OAT OCIAD1 OCIAD2 OGDH OGDHL OGG1 OMA1 OPA1 OPA3 OSBPL1A OSGEPL1 OTC OXA1L OXCT1 OXCT2 OXLD1 OXNAD1 OXR1 OXSM PABPC5 PAICS PAM16 PANK2 PARK7 PARL PARS2 PC PCBD2 PCCA PCCB PCK2 PDE12 PDE2A PDF PDHA1 PDHA2 PDHB PDHX PDK1 PDK2 PDK3 PDK4 PDP1 PDP2 PDPR PDSS1 PDSS2 PET100 PET117 PEX11B PGAM5 PGS1 PHB1 PHB2 PHYH PICK1 PIF1 PIGBOS1 PINK1 PISD PITRM1 PLD6 PLGRKT PLPBP PLSCR3 PMAIP1 PMPCA PMPCB PNKD PNPLA8 PNPO PNPT1 POLB POLDIP2 POLG POLG2 POLQ POLRMT PPA2 PPIF PPM1K PPOX PPTC7 PRDX2 PRDX3 PRDX4 PRDX5 PRDX6 PRELID1 PRELID2 PRELID3A PRELID3B PREPL PRIMPOL PRKACA PRKN PRODH PRODH2 PRORP PRSS35 PRXL2A PTCD1 PTCD2 PTCD3 PTGES2 PTGR3 PTPMT1 PTRH1 PTRH2 PUS1 PUSL1 PXMP2 PXMP4 PYCR1 PYCR2 PYURF QDPR QRSL1 QTRT1 RAB24 RAB5IF RARS2 RBFA RCC1L RDH13 RDH14 RECQL4 REXO2 RFK RHOT1 RHOT2 RIDA RMDN1 RMDN3 RMND1 RNASEH1 ROMO1 RPIA RPUSD3 RPUSD4 RSAD1 RTL10 RTN4IP1 SAMM50 SARDH SARS2 SCO1 SCO2 SCP2 SDHA SDHAF1 SDHAF2 SDHAF3 SDHAF4 SDHB SDHC SDHD SDR39U1 SDSL SELENOO SEPTIN4 SERAC1 SERHL2 SETD9 SFXN1 SFXN2 SFXN3 SFXN4 SFXN5 SHMT2 SIRT3 SIRT4 SIRT5 SLC25A1 SLC25A10 SLC25A11 SLC25A12 SLC25A13 SLC25A14 SLC25A15 SLC25A16 SLC25A18 SLC25A19 SLC25A20 SLC25A21 SLC25A22 SLC25A23 SLC25A24 SLC25A25 SLC25A26 SLC25A27 SLC25A28 SLC25A29 SLC25A3 SLC25A30 SLC25A31 SLC25A32 SLC25A33 SLC25A34 SLC25A35 SLC25A36 SLC25A37 SLC25A38 SLC25A39 SLC25A4 SLC25A40 SLC25A41 SLC25A42 SLC25A43 SLC25A44 SLC25A45 SLC25A46 SLC25A47 SLC25A48 SLC25A5 SLC25A51 SLC25A52 SLC25A53 SLC25A6 SLC30A9 SLC8B1 SLIRP SMDT1 SMIM20 SMIM8 SNAP29 SND1 SOD1 SOD2 SPATA19 SPATA20 SPG7 SPHK2 SPHKAP SPIRE1 SPR SPRYD4 SPTLC2 SQOR SSBP1 STAR STARD7 STOM STOML2 STX17 STYXL1 SUCLA2 SUCLG1 SUCLG2 SUGCT SUOX SUPV3L1 SURF1 SYNJ2BP TACO1 TAMM41 TARS2 TCAIM TDRKH TEFM TFAM TFB1M TFB2M THEM4 THEM5 THG1L THNSL1 TIMCC TIMM10 TIMM10B TIMM13 TIMM17A TIMM17B TIMM21 TIMM22 TIMM23 TIMM29 TIMM44 TIMM50 TIMM8A TIMM8B TIMM9 TIMMDC1 TK2 TMEM11 TMEM126A TMEM126B TMEM143 TMEM14C TMEM177 TMEM186 TMEM205 TMEM65 TMEM70 TMLHE TOMM20 TOMM20L TOMM22 TOMM34 TOMM40 TOMM40L TOMM5 TOMM6 TOMM7 TOMM70 TOP1MT TOP3A TRAP1 TRIAP1 TRIT1 TRMT1 TRMT10C TRMT2B TRMT5 TRMT61B TRMU TRNT1 TRUB2 TSFM TSPO TST TSTD1 TTC19 TUFM TWNK TXN2 TXNRD1 TXNRD2 UCP1 UCP2 UCP3 UNG UQCC1 UQCC2 UQCC3 UQCC4 UQCR10 UQCR11 UQCRB UQCRC1 UQCRC2 UQCRFS1 UQCRH UQCRQ USP30 VARS2 VDAC1 VDAC2 VDAC3 VPS13D VWA8 WARS2 XPNPEP3 YARS2 YBEY YME1L1 YRDC

Column: peerj-12-17963-s001.xlsx-DEGs-id
Genes (1366): ABCA1 ABCA12 ABCB1 ABCC10 ABCC3 ABHD17C ABHD4 ABHD6 ABLIM1 ABLIM3 ABRACL ABTB1 ABTB3 ACADL ACKR3 ACOX2 ACSS1 ADAM12 ADAMTS14 ADAMTS16 ADAMTS2 ADAMTS5 ADAMTS7 ADAMTSL2 ADCK1 ADCY1 ADCY2 ADCY7 ADCYAP1R1 ADGRA2 ADGRD1 ADGRG1 ADGRL1 ADM ADO ADSS1 ADTRP AEBP1 AEN AGPS AKAP12 AKNA AKR1C2 ALDH1A2 ALDH1B1 ALDH1L1 ALDH2 ALDH3A2 ALX4 AMTN ANGPTL1 ANGPTL2 ANGPTL4 ANGPTL7 ANK3 ANKRD37 ANKRD50 ANKRD65 ANKZF1 ANLN ANO1 ANO8 ANOS1 ANPEP ANTXR1 AOAH AOC2 AOC3 AOX1 AP3S2 APBB1IP APLN APOD AQP1 AQP3 ARHGAP10 ARHGAP11A ARHGAP18 ARHGAP28 ARHGAP44 ARHGDIB ARHGEF2 ARHGEF37 ARID5A ARID5B ARL4C ARPC1B ARPC5 ARRDC2 ARRDC3 ARSB ARSI ARVCF ASNS ASPM ASPN ASS1 ASTN2 ATF3 ATOH8 ATP5MC1 ATP5MF ATP8A1 ATP8B4 ATRNL1 AURKA AVIL AVPI1 AVPR1A B3GALT6 B3GNT8 BAALC BAG3 BASP1 BCKDHA BCL3 BCL6 BCL7A BCOR BCR BEND5 BEND6 BEX2 BFSP1 BHLHE40 BHLHE41 BICD2 BLID BMAL1 BMAL2 BMP1 BNIP3 BNIP3L BOC BOLA3 BPGM BTG1 BTG2 BTG3 C10orf105 C12orf57 C12orf60 C12orf75 C14orf119 C1QTNF1 C1QTNF2 C1R C1orf226 C1orf87 C2 C3orf52 C3orf62 C4BPA C6orf163 C9orf72 CA12 CACNA1A CACNA1H CACNA1I CADM1 CALD1 CAMK2A CAMK2N1 CAP2 CAPN12 CAPS CAPZB CARD6 CASZ1 CCDC112 CCDC28A CCDC80 CCL28 CCN1 CCN2 CCN4 CCNA2 CCNB1IP1 CCND1 CCNF CCNG2 CCNH CCNJ CCNL1 CCNQ CD276 CD37 CD55 CD79B CDC20 CDC25A CDC42EP4 CDH11 CDHR4 CDK2AP1 CDK5 CDK6 CDKN1A CDKN1B CDKN2B CDKN3 CEBPB CEBPD CEBPG CELF2 CENPE CENPF CENPK CENPN CEP250 CEP95 CERK CFAP184 CFAP221 CFAP45 CFAP96 CFI CHAC1 CHD5 CHI3L2 CHML CHPF2 CHST2 CHST6 CHSY3 CIART CIMAP1A CIMAP1B CIMAP1C CIMIP2A CISH CIT CITED2 CKB CKMT2 CLDN5 CLEC11A CLEC3A CLEC3B CLIC3 CLK3 CLP1 CLSPN CMTM3 CMTR2 CNMD CNR1 COL10A1 COL13A1 COL15A1 COL18A1 COL1A1 COL1A2 COL25A1 COL2A1 COL3A1 COL5A1 COL5A2 COL6A1 COL6A3 COL6A6 COL7A1 COL8A1 COL9A1 CPLANE2 CPNE2 CRABP2 CRIP1 CRISPLD1 CRLF1 CRTAC1 CRY2 CRYGS CSF1R CSMD2 CSNK1D CSRNP1 CSRNP3 CTH CTHRC1 CTIF CTPS1 CTSC CTSK CTSO CTTNBP2 CTU1 CXCL14 CXXC4 CXXC5 CYB5A CYP26B1 CYP4F11 CYP4F22 CYP8B1 CYTL1 DAGLA DAPK2 DCLK1 DCXR DDIT3 DDIT4 DDIT4L DDTL DDX25 DDX28 DENND3 DEPDC1B DEPP1 DGKI DHRS13 DHRS3 DIO2 DIRAS1 DIRAS3 DKK1 DKK3 DLGAP1 DLGAP2 DMBT1 DNAH5 DNAJB9 DNAJC22 DNER DNMT3B DOCK10 DOLK DOP1B DPP4 DPT DPY19L2 DRC1 DSEL DUSP1 DUSP15 DUSP8 DYNLT4 DYRK3 DYSF ECE2 ECM1 ECM2 ECT2 EDA2R EEF2KMT EEPD1 EFEMP1 EFNA1 EFNA3 EGLN3 EGR1 EGR3 EHD1 EHD3 EHF EID2B EIF4A3 EIF4E2 ELF3 ELL ELL2 ELN EMC9 EML1 ENC1 ENO2 ENO4 ENOX1 ENPP2 EPCIP EPDR1 EPOP EPS8 EPSTI1 ERBB3 ERCC6L ERI2 ERICH1 ERN1 ERRFI1 ESR2 ETS2 EVI2A EVI5L EXTL2 EZH2 F13A1 F2RL3 F5 FAABTP FADD FADS2 FAIM2 FAM133A FAM13A FAM162A FAM169A FAM171A1 FAM186A FAM20A FAM222A FAM43A FAP FAT2 FAT3 FAXDC2 FBLIM1 FBLN1 FBLN5 FBN2 FBXO31 FBXO32 FBXO45 FDXACB1 FEM1C FGD5 FGF1 FGF14 FGFR4 FGL2 FHDC1 FHIP1A FIBIN FIGNL2 FLG2 FLRT2 FMNL1 FN1 FN3K FNBP1 FNDC1 FNDC5 FOS FOSB FOSL1 FOSL2 FOXA3 FOXC2 FOXD2 FOXI2 FOXJ2 FOXN3 FOXO3 FOXP2 FRK FRMD7 FRMPD4 FST FSTL1 FUCA1 FUT4 FZD1 FZD10 FZD5 FZD8 G0S2 GAB1 GAB2 GABARAPL1 GABRA4 GADD45A GADD45B GAL3ST4 GALNT1 GALNT7 GARRE1 GAS1 GAS2L1 GASK1B GBP2 GCH1 GCSAM GDE1 GDF5 GDF6 GEN1 GFRA2 GGA2 GGH GGTA1 GINS1 GINS3 GINS4 GLB1 GLB1L3 GLI3 GLRB GLRX5 GM2A GNG11 GNG2 GOLM1 GPC4 GPC5 GPER1 GPM6A GPM6B GPR146 GPR153 GPR156 GPR161 GPR176 GPR68 GPR88 GPRASP1 GPRASP2 GPRC5A GPRC5B GPRC5C GPRIN3 GPT2 GPX3 GPX7 GPX8 GRIA2 GRIK3 GRIK5 GRIN2A GRIN2C GRIN2D GRIP2 GRM6 GRPEL1 GSE1 GTF2E1 GTF3C6 GUCY2C GYS1 H1-10 H1-2 H1-4 H2AC15 H2AC20 H2AC21 H3-3B HAGHL HAPLN1 HBB HCLS1 HDHD5 HECW2 HEG1 HERC5 HERPUD1 HES1 HEY2 HILPDA HIP1R HK2 HLA-DRA HLA-DRB1 HLA-F HMGA2 HMGB2 HMGB3 HMGCR HOMER2 HOXA11 HOXA13 HOXC5 HRCT1 HSBP1 HSD17B3 HSPA4L HSPA8 HTRA1 HTRA3 HUNK HYAL2 HYDIN ICA1 ICAM1 ICMT IER2 IER3 IER5 IFI30 IFIT1 IFRD1 IFT122 IGFBP3 IGFBP4 IGFLR1 IGSF10 IGSF8 IL27RA IL31RA IL6R ING1 INHA INKA1 INMT INSC IPO13 IQCN IQGAP3 IRF1 IRF2BP2 IRF2BPL IRF4 IRS2 ISM1 ISM2 ITGAM ITGB4 ITGB8 ITM2A ITPA ITPKC ITPRID1 ITPRIP JAK3 JCAD JMJD6 JMY JPH1 JUN JUNB JUND JUP KBTBD11 KBTBD12 KBTBD6 KCNAB1 KCND3 KCNG1 KCNJ15 KCNJ9 KCNK2 KCNK5 KCNN4 KCNQ3 KCNS3 KCTD21 KDM3A KDM6B KDM7A KIF14 KIF15 KIF1A KIF20A KIF26A KIF4A KIF5C KIT KLF10 KLF11 KLF15 KLF2 KLF4 KLF5 KLF9 KLLN KNL1 KPNA2 KRABD3 L3MBTL4 LAMB1 LAMB3 LAMC3 LARGE2 LAYN LDHAL6A LDHD LEPROTL1 LGI2 LHFPL2 LIF LIME1 LINGO4 LINS1 LIPA LIPC LMTK1 LNX1 LONRF3 LOXL1 LPAR4 LRATD2 LRCH2 LRP1B LRP5 LRRC15 LRRC17 LRRC66 LRRC8B LRRC8C LRRC8E LRRC9 LRRN2 LSAMP LSM1 LTB4R2 LTBP1 LUM LURAP1 LYG1 LYPLA1 LYZ LZTS2 MAB21L2 MACC1 MAFB MAFF MAFK MAMDC2 MAP1A MAP1B MAP3K9 MARCKS MARS2 MATN1 MATN3 MED16 METRN METRNL METTL21A MEX3D MGAT3 MGAT4B MICAL2 MICALL2 MID1 MIDEAS MIDN MIMS1 MKI67 MKNK2 MLLT3 MLXIP MMD MMP13 MMP19 MMP2 MNMIP1 MOAP1 MOGAT1 MON1A MPP2 MPP3 MPZL2 MPZL3 MSL3B MSX1 MSX2 MT1G MTCL1 MTFP1 MTX1 MVB12B MXD1 MXI1 MXRA5 MYC MYLIP MYO15A MYO15B MYO3A MYO7A MYOC MYZAP N4BP2L1 NACC1 NAGPA NAT1 NCAM1 NCEH1 NCF2 NCK1 NCKAP1L NCOR2 NDC80 NDNF NDP NDRG1 NDUFB2 NECAB3 NEFH NEURL2 NEXMIF NFAM1 NFIL3 NFKB2 NFKBIE NGF NHSL3 NID2 NINJ1 NIP7 NKX3-2 NLN NME1 NNAT NOD2 NOS2 NOTCH3 NOTCH4 NOVA1 NPAS2 NPFF NPR3 NQO1 NR1D1 NR3C2 NR4A1 NR4A2 NR4A3 NREP NRK NRP1 NRP2 NRXN2 NT5DC2 NT5E NTNG2 NUDT1 NUDT6 NUSAP1 NXT1 NXT2 NYAP1 OGA OGFR OGN OLFML2B OLFML3 OPRL1 OPTC ORAI3 OSBPL3 OSER1 OSR2 OSTC OTUB2 OTUD1 OXNAD1 P2RX6 P2RY6 P3H2 P3H4 P4HA3 PABPC4L PACC1 PAIP2B PALD1 PANK1 PANX2 PAPPA2 PARD3 PARM1 PARS2 PATJ PATL1 PAXX PCDH1 PCDH12 PCDH17 PCDH18 PCK1 PCNA PCOLCE PCSK6 PCYOX1L PDE2A PDE3A PDE3B PDE8B PDGFC PDK1 PDK4 PDLIM1 PDLIM4 PDLIM7 PDXP PEAK3 PEDS1 PEG10 PELO PENK PER1 PER2 PFKFB3 PFKFB4 PGAP6 PGF PHC2 PHF21A PHF3 PHLDB3 PIEZO2 PIF1 PIGA PIM1 PIM2 PIM3 PITPNM3 PITX1 PKDCC PLAAT3 PLAU PLBD1 PLD1 PLD4 PLD6 PLEKHA2 PLEKHG1 PLEKHG2 PLIN2 PLK1 PLK2 PLK3 PLTP PLXDC1 PLXNA1 PLXNA4 PMS2 PNMA8A PNP PNPLA7 PNRC1 PODNL1 POGLUT2 POLR1G PON2 POSTN POU2F2 POU2F3 PPFIA3 PPFIA4 PPIC PPM1J PPME1 PPP1R14B PPP1R14C PPP1R15A PPP1R15B PPP1R3C PPP1R3E PPP4R4 PRADC1 PRCD PRDM16 PRDX1 PREX2 PRH2 PRKAG2 PRKD2 PRKX PRMT2IP PROS1 PROSER2 PRSS23 PRXL2B PSRC1 PTGER3 PTGER4 PTGES PTGS2 PTK6 PTN PTP4A3 PTPN22 PTPRU PTPRZ1 PTTG1 PUS1 PWWP3B PXYLP1 RAB20 RAB23 RAB31 RAB38 RAET1E RAG1 RALGDS RAMP1 RAMP3 RARA RARRES1 RASD1 RASSF1 RASSF4 RASSF5 RASSF7 RBPMS2 RCAN1 RCBTB2 RCC2 REEP4 RELA RELT REM2 REP15 RGS16 RGS17 RGS19 RGS2 RGS6 RHBDL2 RHOB RHOBTB3 RHOU RIOK3 RIPK3 RLF RLIM RND1 RNF144B RNF157 RNF24 RNF39 RNMT ROR1 RORA RORC RP2 RPIA RPP40 RPS27 RPS6KA4 RPS6KA5 RRAGD RSPO2 RTL3 RTN1 RTN4RL1 RUNDC3B RXFP4 RYBP RYR3 S100A3 S100A4 S1PR2 S1PR3 SACK1G SALL4 SAMD12 SAMD14 SAMD9 SAP30 SASH1 SBDS SBSPON SCD5 SCML1 SCN4A SCN8A SCNN1A SCRG1 SDC4 SELL SELP SEMA3C SEMA5A SERPINA10 SERPINA5 SERPINE2 SERPINF1 SERTAD1 SERTAD4 SESN2 SFMBT2 SFRP4 SGCD SGK1 SGSM1 SH2B2 SH3BP5 SH3KBP1 SH3RF2 SH3TC1 SH3TC2 SHC4 SHISA3 SHISAL1 SHMT2 SIAH2 SIK1 SIK2 SKA2 SKAP2 SKP2 SLAIN1 SLC15A2 SLC16A10 SLC16A3 SLC16A9 SLC23A3 SLC25A20 SLC25A28 SLC25A29 SLC2A1 SLC2A12 SLC2A3 SLC2A4 SLC30A2 SLC35B4 SLC36A1 SLC37A2 SLC38A3 SLC38A5 SLC38A7 SLC39A3 SLC3A2 SLC43A2 SLC44A5 SLC46A3 SLC47A1 SLC51B SLC5A10 SLC68A1 SLC6A16 SLC6A8 SLC6A9 SLC7A5 SLC8A3 SLC9C1 SLCO2A1 SMIM13 SMIM3 SMLR1 SMOC1 SMOC2 SMOX SMTN SNAPC1 SNX25 SNX33 SOCS3 SORL1 SOX11 SOX13 SOX9 SPA17 SPAG17 SPAG4 SPAG6 SPARC SPATA31F1 SPEN SPOCK1 SPP1 SPRED3 SPRING1 SPRY1 SPRY4 SPSB2 SPSB4 SPTLC3 SPTSSB SREBF1 SRGN SRM SRPX SSC5D SSTR5 SSX2IP ST3GAL5 ST6GALNAC5 STAB1 STAC2 STC2 STEAP1 STK32B STMN3 STMP1 STPG3 STRA6 STX11 STXBP6 SULF1 SULT1C4 SYCE2 SYCP2L SYNC SYNDIG1 SYNE2 SYNE3 SYT11 SYT13 SYT8 TACR2 TACSTD2 TAF9B TAMALIN TAS1R1 TAS2R14 TBC1D2B TBC1D9 TBX3 TBX4 TBX5 TBXA2R TC2N TCAF2 TCEAL6 TCF7 TDRKH TENM3 TF TFAP4 TFCP2L1 TFDP1 TFPI TGFBI TGIF1 TGM2 THBS2 THBS3 THEMIS2 THRA THSD4 THY1 TIAM1 TICAM1 TIMP3 TINAGL1 TIPARP TLE2 TLE3 TLL1 TLN2 TM4SF1 TMBIM1 TMC7 TMEM107 TMEM119 TMEM14A TMEM176B TMEM177 TMEM182 TMEM184A TMEM196 TMEM26 TMEM74B TMEM8B TMOD1 TMSB4X TMTC4 TNC TNFAIP6 TNFRSF10D TNFRSF1B TNFSF11 TNFSF15 TNIP1 TOB1 TOP2A TPO TPPP3 TPRG1 TPST2 TRAK1 TRAM1L1 TRAPPC1 TREM1 TRIB1 TRIB3 TRPM3 TRPV2 TSC22D3 TSHB TSKU TSLIG3A TSLP TSPAN11 TSPAN12 TSPAN17 TSPAN2 TSPYL2 TTC21A TTC9 TTLL1 TUBA1B TUBA8 TUBB1 TUBB4B TUFT1 TULP3 TUSC2 TWIST1 TXNIP TYMP TYRO3 UBALD2 UBC UBE2QL1 UBTD1 UCP2 UCP3 ULK1 UPP1 UROC1 USH1C USP2 USP31 USP36 USPL1 VANGL1 VAT1L VCAM1 VEGFA VEPH1 VGLL3 VGLL4 VIPR1 VIT VLDLR VPS37B VPS37D VWA2 VWC2 WDR5B WEE1 WWP2 XAB2 XKR8 XXYLT1 YEATS2 YPEL2 YTHDC1 ZBTB10 ZBTB16 ZBTB21 ZBTB39 ZC3H12A ZFAND5 ZFP3 ZFP36 ZFP69 ZGLP1 ZHX2 ZKSCAN1 ZKSCAN4 ZKSCAN7 ZMAT3 ZMAT4 ZMIZ1 ZNF154 ZNF169 ZNF185 ZNF200 ZNF223 ZNF280B ZNF284 ZNF292 ZNF30 ZNF331 ZNF367 ZNF395 ZNF423 ZNF442 ZNF516 ZNF671 ZNF681 ZNF703 ZNF749 ZNF791 ZNF792 ZNF81 ZNF85 ZNF850 ZNG1F ZSCAN16 ZSCAN9 ZSWIM3

Column: peerj-12-17963-s003.xlsx-Sheet1-LASSO
Genes (10): ACADL ALDH3A2 BNIP3L GPT2 GRPEL1 MIMS1 MTFP1 PLD6 SLC25A29 UCP3
